Paper: PMC7886351 (part 1 of 3)
Source: Rummagene, which extracts columns of genes from supplementary tables. Genes are given as human symbols even where the study used another organism, and not in the table's order.

Column: elife-65905-fig5-data1.xlsx-DESeq2_CRYBMIM_1hr-vs-PBS-Unnamed_0
Caption: expressed genes in response to CRYBMIM are shown. The complete tables are listed in **Figure 5—source data 1**  Differential gene expression analysis by RNA-seq in CRYBMIM, CREBMIM vs PBS treated MV411 cells (1 hr and 4 hr)
Genes (414): ABHD17A, ACAP3, ACSM4, ACTL10, ADAM8, ADCY7, ADM5, ADNP2, ADRB2, AGRN, ALKBH4, AMDHD2, ANO9, APC2, APOC2, APOL4, APOLD1, ARFGAP1, ARG2, ARL11, ARL4C, ARMC5, ASPDH, ASPHD2, ASPM, ATF3, ATF4, ATP1B1, AVPR2, B3GNT7, BCL2L2, BEGAIN, BHLHE40, BLOC1S4, BRAT1, BTG1, BTG2, C12orf76, C16orf46, C19orf47, C1orf74, C3AR1, CACNB2, CAMKV, CAPN15, CBX6, CCDC154, CCDC39, CCDC71, CCL3, CCL4, CCN2, CCNG2, CD83, CDKN2C, CEBPA, CEBPD, CFAP210, CFAP410, CFL2, CHAC1, CHAMP1, CHERP, CHI3L2, CILP2, CISH, CITED2, CITED4, CLCF1, CLK1, CLK4, CMTR2, CNOT12, CNTF, CPVL, CRIP2, CRTC1, CSKMT, CSRNP1, CTDP1, CXCL8, CXCR3, CYP51A1, DAGLA, DBI, DDIT3, DDX28, DDX47, DICER1, DIDO1, DIPK1B, DISP1, DLX2, DNAAF2, DNAJB5, DNAJB9, DNAJC14, DOC2A, DOLK, DUSP1, DUSP6, DUSP7, DUSP8, DYRK3, EGR1, EGR2, EGR3, EHMT1, EIF4A2, ELMO3, EME2, EMP1, EOLA1, FADD, FAM156B, FAM217B, FAM227B, FANCF, FBXO30, FBXO5, FDXACB1, FGFR3, FICD, FIGNL1, FLRT1, FOS, FOSB, FOXO3B, FOXO6, GADD45B, GAS2L1, GCNT1, GEMIN4, GOLGA8H, GOLGA8K, GOLGA8O, GOLGA8R, GOLGA8T, GPM6B, GPR132, GPR65, GPSM1, GPT, GRHL1, GRIN1, GTF3C4, GZF1, H1-4, H2AC8, H2BC14, H2BC18, H2BC21, H2BC5, H3C4, HARBI1, HCAR2, HCAR3, HCFC1, HDAC10, HES1, HES4, HEXIM2, HIC1, HMX3, HOXC11, HPCAL4, HPS6, HSPA6, HYAL2, HYLS1, ICAM5, ID2, IER2, IER3, IER5, IFFO2, IFIT5, IFT70A, INHBE, INKA1, INTS5, IQSEC2, IRF2BP1, IRF2BPL, IRX5, JAM3, JRK, JUN, JUND, KCNAB3, KCNE3, KCNK5, KCTD13, KCTD6, KCTD7, KIAA1586, KIAA1614, KIF26A, KIFBP, KIFC2, KLF10, KLF2, KLF4, KLF6, KLHL11, KRABD4, KRTCAP2, LAMA5, LAT, LCMT2, LEKR1, LHX4, LIF, LINS1, LRFN4, MAFF, MAP10, MAP1S, MAPK8IP1, MAPK8IP3, MASP2, MC1R, MCL1, MED18, MICA, MIDEAS, MOCS3, MRPL53, MTSS1, MYC, NACC2, NANP, NAT1, NBPF15, NCOA5, NFIC, NFKBIE, NFKBIZ, NHSL2, NOX1, NR4A1, NR4A2, NR4A3, NRROS, NT5C3A, OARD1, OGFR, OPLAH, OPN1SW, OSR2, OTUD1, PACC1, PANK1, PARS2, PCGF1, PDGFA, PDP1, PDP2, PDXP, PELO, PHF13, PHLDA1, PHRF1, PLA2G2C, PLEC, PLEKHG2, PLK2, PLK3, PMAIP1, PNRC1, POU4F1, PPP1R15A, PPP1R16A, PRAG1, PRDM1, PRDM13, PRDM16, PRDM8, PRELID3A, PRMT2IP, PROB1, PRR22, PRR33, PRR7, PRSS53, PTGS2, R3HCC1L, RAB11FIP1, RAB11FIP4, RAB39A, RAB5IF, RANBP6, RANGRF, RASGEF1B, RBM4, RELL1, RELL2, RGCC, RGS1, RGS2, RHOB, RHOF, RHPN1, RIMBP3, RIPK1, RND1, RPL22L1, RPUSD2, RRAD, RRS1, RSKR, RTN4R, SCAF1, SCLY, SEPHS2, SERPINE1, SGK1, SGPP2, SH3BP5L, SHH, SIX1, SKIL, SLC26A1, SLC30A1, SLC34A3, SLC35E2B, SLC38A2, SLC45A4, SLC9A3, SMAD7, SMAD9, SMCR8, SMG8, SMG9, SOCS1, SOCS3, SOWAHD, SOX15, SRSF8, STAMBPL1, STC2, STOX2, SYS1, TAF1A, TAGAP, TAOK2, TCHH, TEKTIP1, TENT5B, TENT5C, TEX19, TFAP2C, THBD, THBS1, TIAM2, TIGD5, TIGD6, TLR1, TMEM102, TMEM242, TNFRSF12A, TNFSF9, TPGS1, TREM1, TRIB1, TRIM46, TSC22D3, TSPOAP1, TSSK4, TUBB1, TUBD1, TXNL4B, VPS18, WDR89, WDR90, WHRN, ZBTB3, ZBTB39, ZBTB45, ZBTB9, ZC3H12C, ZC3H4, ZC3H8, ZCCHC3, ZFP36, ZFP36L1, ZNF180, ZNF253, ZNF281, ZNF296, ZNF329, ZNF408, ZNF416, ZNF460, ZNF469, ZNF501, ZNF503, ZNF526, ZNF543, ZNF547, ZNF57, ZNF571, ZNF572, ZNF581, ZNF596, ZNF597, ZNF670, ZNF674, ZNF778, ZNF837, ZNG1F, ZNHIT2, ZSWIM1, ZXDB

Column: elife-65905-fig6-data1.xlsx-ChIPseqDEseq2CRYBMIM-PBS1hMYBup-gene
Caption: Differentially occupied chromatin loci measured by MYB and CBP/P300 ChIP-seq in CRYBMIM vs PBS treated MV411 cells (1 hr and 4 hr)
Genes (232): ABCG1, ABHD8, ACOT8, ADAM9, ADNP, ADPRHL1, ANKRD16, ANO8, ARID3B, ARL4C, ATP13A2, ATP2C1, BAIAP2, BCL2L1, BCL3, BIN1, BRWD1, CAMKV, CBFA2T3, CCDC88B, CCDC97, CCN4, CEBPB, CELF2, CEP112, CHST15, CIC, CIRBP, CLEC4M, CREB5, CRIP1, CUEDC1, DENND4B, DGKG, DHTKD1, DIXDC1, DNAH1, DNAJB5, DOK2, DPF1, DRC10, DRC4, DUSP7, DYRK1B, ECI1, ERCC2, ERICH1, ERMP1, EVI5L, FBH1, FBL, FBXO25, FCER2, FCHO1, FOCAD, FOS, FOSB, FOXN3, FOXO1, GABRR2, GAS2L1, GAS7, GDF15, GNA15, GNB2, GOLM2, GRK5, GSG1, GTPBP3, H6PD, HAPLN4, HDAC4, HERPUD1, HES1, HIVEP3, HNRNPF, HRH1, HSBP1, ID2, INPP5A, IQGAP2, IRAK2, ITGB5, ITPKB, KCMF1, KCNQ1, KCTD7, KDM4B, KDM6B, KHSRP, KIF18A, KLF13, KLF2, KMT5C, KSR1, LGALS2, LPIN2, LRP11, LRRC41, MACO1, MAEA, MAF1, MAGOH, MAMDC2, MAP3K10, MAP3K21, MAP3K8, MBOAT7, METTL15, MFSD2A, MIDN, MLLT1, MRPL34, MYEOV, NADK, NANOS3, NEUROD4, NIFK, NLK, NLRC5, NPTX2, NRP2, NSFL1C, NSMF, NUAK2, NUBP2, OSBPL2, OSGIN2, PCSK6, PDE4A, PDE4B, PDXK, PFKFB3, PHETA1, PHF20, PI4KA, PLEC, PLEKHA2, PPAN, PPAN-P2RY11, PPARGC1B, PPCDC, PPIL6, PPP1R15A, PPP2R5C, PREX1, PRKACA, PRKAR1B, PRKCZ, PTPRE, PTPRN2, PXMP4, RAB11B, RAC1, RBFA, RBM47, RELB, REST, RFLNA, RGS3, RGS6, RGSL1, RHCE, RHPN1, RIN1, RIN2, RIN3, RNF6, RPN2, RRAD, RRAS, RSPH1, SCAF1, SERPINE1, SHARPIN, SIK1, SKI, SLC25A42, SLC37A1, SMPD2, SMPD3, SNAI1, SNX9, SP2, SPAG8, SPSB3, SRD5A1, SSBP4, ST6GALNAC4, STAT5B, STIP1, STK24, STX18, STX6, SULF2, SYTL3, TAGLN2, TBC1D13, TCF3, TDRD9, TEDC1, TEX44, TFAP4, THEM4, TLE2, TLR9, TM2D2, TMEM160, TMSB4X, TNFSF18, TPPP, TRIM8, TRIP4, TXN2, TYROBP, UBAC1, UNC5A, UNC93B1, UQCRH, USP25, VAV2, VEZF1, VOPP1, WDR90, WSB2, ZBTB2, ZFHX3, ZFX, ZNF443, ZNF799, ZSWIM3, ZSWIM6

Column: elife-65905-fig6-data1.xlsx-ChIPseqDEseq2CRYBMIM-PBS1hMYBdn-gene
Caption: Differentially occupied chromatin loci measured by MYB and CBP/P300 ChIP-seq in CRYBMIM vs PBS treated MV411 cells (1 hr and 4 hr)
Genes (78): ABCB10, ALDH3B2, ANKFN1, ARHGEF2, BCR, BIK, BORCS7, C1QTNF4, CACNG4, CD180, CDK5RAP2, CDK6, CIITA, COMMD1, COX7A2, DCAF13, DCHS1, DYNLT5, ELANE, ELF1, ELF4, ENPP2, ERG, ERH, ESYT2, ETV6, FARSB, FAT3, FMNL1, FNBP1, FNDC3B, GANC, GMFG, GPR20, GTF2I, HSPG2, INO80, ITPR1, LDLRAD4, MPO, NDFIP1, NDFIP2, NECTIN1, NMUR1, PKHD1L1, PRCC, PRKCE, PRSS35, PRTN3, R3HCC1, RAD51B, RFX2, RLIG1, RMI2, RNASE10, RRM2B, RUNX2, SLC25A32, SLC25A35, SLC39A9, SMAD2, SPOCK1, TAF1B, TAF4, TBC1D5, TBL1XR1, TESC, TMEM154, TMEM255A, TTN, UBTD2, UGP2, XXYLT1, ZFP36L2, ZNF114, ZNF438, ZNFX1, ZNRF1

Column: elife-65905-fig6-data1.xlsx-ChIPseDEseq2CRYBMIM-PBS1hCBPup-gene
Caption: Differentially occupied chromatin loci measured by MYB and CBP/P300 ChIP-seq in CRYBMIM vs PBS treated MV411 cells (1 hr and 4 hr)
Genes (910): ABCA6, ABCA8, ABLIM2, ABTB3, ACSL4, ACSL5, ADAM12, ADAMTS12, ADAP1, ADCY2, ADGB, ADGRG2, ADGRL3, ADORA2A, ADORA3, ADPRHL1, AFDN, AFF1, AGO2, AGPAT4, AGR3, AHNAK, AHR, AKAP11, AKAP13, AKR1E2, ALDH1A2, ANGPT2, ANGPTL5, ANKRD28, ANKRD44, ANKRD7, ANTXR2, ANXA4, AOPEP, AP3M2, AQP9, ARF3, ARFGEF2, ARHGAP12, ARHGAP22, ARHGAP26, ARHGAP6, ARHGEF10L, ARHGEF12, ARHGEF3, ARHGEF40, ARHGEF7, ARL4C, ARL8B, ARMC2, ARMH3, ARSJ, ART3, ASAP1, ASAP2, ATG7, ATP10D, ATP2A2, ATP2C1, ATP5IF1, ATP6V1B2, ATP8B4, ATXN1, BAZ2B, BEST1, BFSP1, BICC1, BICRA, BIRC6, BLM, BMERB1, BNC2, BRCA2, C1QL3, C2orf76, C3AR1, C5orf46, CA10, CA5B, CABIN1, CACNA1C, CACNB4, CACUL1, CALCOCO2, CAMKV, CAPN13, CAPZA2, CAPZB, CASP8, CASP9, CASQ2, CCDC12, CCDC13, CCDC191, CCDC40, CCDC6, CCL2, CCL4, CCL5, CCNA1, CCND3, CCNT2, CD109, CD27, CD28, CD300LB, CD36, CD44, CD5, CD83, CD86, CDC123, CDC42SE2, CDCP1, CDH12, CDH13, CDH6, CDK13, CDK5RAP2, CDK6, CDKAL1, CDKL2, CDR2, CDYL, CECR2, CELF1, CELF2, CELF4, CELF6, CEP112, CEP126, CFAP107, CFAP43, CFAP45, CFAP69, CHMP1A, CHP2, CHRDL2, CHRM5, CHSY1, CIMAP1C, CIMIP2C, CISD1, CKAP4, CLASP1, CLEC4F, CLEC4M, CLEC7A, CLMN, CLMP, CMSS1, CNIH1, CNIH2, CNST, CNTN4, COG3, COL23A1, COL24A1, COL3A1, COL6A6, COLGALT2, COMMD1, CORO1C, COX10, CPM, CPNE9, CRABP1, CREB1, CRIP1, CRIP2, CRLS1, CRY2, CRYGS, CSGALNACT1, CSMD1, CTNNA3, CTR9, CTSK, CUBN, CUL3, CUX1, CX3CR1, CYP27A1, CYP27C1, CYTH1, CYTIP, DAPK2, DAPP1, DCAF4L2, DCBLD2, DCDC2, DCLK1, DCSTAMP, DDX31, DDX46, DENND1A, DENND5A, DENND6B, DEPDC1B, DGKG, DHRS3, DHRS9, DIXDC1, DLEC1, DLG2, DLG4, DLGAP1, DLGAP2, DMC1, DMD, DMXL2, DNAH11, DNAH17, DNAH6, DNAH7, DNAI3, DNAJB5, DNASE2B, DOCK1, DOCK5, DOCK8, DPF1, DPYSL2, DPYSL3, DRC4, DSTYK, DTD1, DUSP1, DUSP16, DUSP22, DUSP8, DYRK1B, ECT2, EDEM1, EDIL3, EFCAB11, EFNA5, EFR3A, EGR1, EGR2, EIF1B, EIF2AK4, EIF2D, ELF1, ELL, ELN, ELP1, EMC3, EMP1, ENG, ENPP2, ENSA, ENTPD1, EPS15L1, EPS8L3, ERBB4, ERC2, ERCC6, ERGIC1, ESYT2, ETFB, EXD1, EXO1, EXOC4, EYA3, F12, FAAP20, FABP6, FAM107B, FAM120B, FAM156B, FAM174B, FAM184A, FAR2, FBL, FBXL5, FBXO34, FBXO39, FBXO48, FCGR1A, FCHO1, FGGY, FGL1, FIG4, FILIP1L, FIP1L1, FLT3, FMOD, FNDC3A, FNDC3B, FOCAD, FOS, FOSB, FOXJ1, FOXK1, FOXN2, FOXN3, FOXO1, FOXP1, FPR3, FRMD4A, FRMPD4, FTH1, FUZ, FXYD5, G3BP1, GABARAPL1, GABRB3, GADD45G, GALK2, GAS7, GCOM1, GDE1, GGA2, GIMAP5, GLIPR2, GMDS, GNA14, GNG7, GNLY, GNPTAB, GOLIM4, GPATCH2, GPC3, GPCPD1, GPR12, GPR39, GRAMD1C, GRIK2, GRIN3A, GRK5, GRPR, GRTP1, GSG1, GTF2B, GTF2F2, GTF3C6, GUCY2D, GXYLT2, GYS2, H6PD, HAPLN4, HAT1, HCAR1, HDAC4, HDAC9, HEATR5B, HECTD1, HECW2, HHEX, HINT3, HIP1, HIPK1, HIPK3, HIVEP3, HMGB1, HNRNPUL1, HRK, HSBP1, HYAL4, IARS2, ICAM3, IFFO2, IFT122, IFT70A, IL17REL, IL1R1, IL1RAP, IL27RA, IL2RA, IL31RA, IL5RA, ILDR1, INHBE, INKA2, INPP4A, INPP5F, IQGAP1, IRAK2, ISG20, ITGAM, ITGB6, ITM2B, ITPKB, JAK1, JARID2, KAT2B, KAT6A, KAZALD1, KAZN, KCNE1, KCNJ15, KCNN3, KDM1B, KDM4B, KIAA0513, KIAA0586, KIAA0825, KIF13A, KIF1B, KIT, KLF13, KLF2, KLF6, KLHL1, KPNA1, KREMEN1, KYNU, L2HGDH, LACTB2, LAMA3, LARGE1, LDLR, LDLRAD3, LDLRAD4, LGALS2, LGR4, LIMS1, LIPA, LMF1, LMNA, LPAR3, LPCAT2, LRMDA, LRP1B, LRRC36, LRRC8B, LRRC8C, LRRC8D, LRRFIP1, LRRFIP2, LY96, LYN, LYPD6B, MAEA, MAF, MAK, MAMDC2, MAML3, MAN1A1, MAP2K3, MAP3K13, MAP3K4, MAP3K5, MAP3K7CL, MAP4K3, MAPRE2, MAPRE3, MAST2, MB21D2, MBNL1, MBOAT1, MBOAT7, MCHR2, MCM5, MCPH1, MCU, MDGA1, ME1, ME3, MED12L, MED13L, MED25, MEF2C, MEIS1, METTL8, MGLL, MGMT, MICAL2, MINDY4B, MMP19, MOGAT1, MORF4L1, MRAS, MRPL48, MRPS28, MRTFA, MS4A14, MS4A7, MTA3, MTFP1, MTMR7, MTSS1, MUC12, MXI1, MYCBP2, MYLK4, MYO1D, MYO3A, MYO9B, MYOCD, MYOF, N4BP2, NANOS3, NAT14, NCALD, NCOA1, NCOA2, NCOA3, NDE1, NDUFB4, NDUFB5, NEBL, NEDD9, NEGR1, NFATC1, NFATC2, NFE2L2, NFIA, NIFK, NIM1K, NIPAL1, NLRP1, NLRP3, NMT1, NOPCHAP1, NOX3, NOXRED1, NPAS2, NPPA, NPTX2, NR3C1, NR4A1, NR4A2, NRCAM, NREP, NRG1, NRG4, NRP2, NSD3, NSMCE2, NTM, NUDT3, NUDT5, NWD2, NXPE3, OGT, OLFML2A, OPTC, OR10G7, OR4M1, OR6J1, OR6P1, OR7A17, OR7C2, ORM1, OTOL1, OTP, PACSIN2, PADI2, PAG1, PAN3, PANX1, PARPBP, PARVB, PATJ, PCGF3, PCLO, PCM1, PDE10A, PDE3B, PDHX, PDLIM1, PDSS2, PEAK1, PELI2, PER1, PEX11G, PFKP, PGAP1, PGS1, PHACTR4, PHF10, PHF12, PHLPP1, PI16, PIK3R5, PITPNC1, PKM, PLA2G4A, PLB1, PLCB1, PLCB4, PLCL2, PLD5, PLEK, PLEKHA7, PLEKHF1, PLEKHG3, PLEKHG6, PLEKHG7, PLIN2, PLSCR2, PLXDC2, PMAIP1, PMFBP1, PNMA8A, POLD3, POP4, POPDC2, POR, PPARG, PPAT, PPFIA2, PPIL2, PPOX, PPP1R13B, PPP2R5C, PRDM16, PREX1, PRKAG2, PRKAR1A, PRKAR1B, PRKCH, PRKN, PRMT2, PRPF39, PRPS1, PRXL2C, PSD3, PSEN1, PSMA1, PTGER2, PTPRD, PTPRE, PTPRJ, PTPRM, PTPRN2, PUM1, PXDNL, RAB11A, RAB11FIP1, RAB20, RAB27A, RABGAP1L, RAD51B, RAI1, RALBP1, RALGDS, RANBP3L, RASA1, RASD2, RASGEF1B, RASGRF1, RASSF5, RBL1, RBM14, RBM14-RBM4, RBM47, RBMS1, RBMXL2, RBPJ, RCAN1, RCOR1, REEP3, RERE, RFC4, RFX1, RFX2, RFX3, RGCC, RGMA, RGS12, RGS20, RGS5, RGS6, RHBDD2, RHEX, RICTOR, RIN1, RIN3, RIPK2, RMC1, RMI2, RNASE1, RNF121, RNF144A, RNF168, RNF19A, RNGTT, RPE, RPL39L, RPS10-NUDT3, RPS9, RRAD, RSPH14, RSPO3, RSU1, RUBCNL, RUNX2, RUVBL1, S100A10, S100A16, SAMHD1, SASH1, SATB1, SCIN, SCYL3, SDK1, SEC23B, SEMA3A, SEMA5A, SERBP1, SERPINE1, SETD7, SFMBT1, SGK1, SGMS1, SH2B3, SH2D4A, SH3BP5, SH3GL2, SH3KBP1, SH3RF2, SHANK3, SIGLEC9, SLC12A8, SLC14A2, SLC1A2, SLC24A4, SLC25A12, SLC25A24, SLC25A25, SLC31A1, SLC35E3, SLC39A8, SLC5A4, SLC8A1, SLCO3A1, SLIT3, SLX9, SMG6, SMIM20, SMKR1, SMURF1, SNAI1, SNAP23, SNCAIP, SND1, SNTB1, SNX31, SNX5, SNX9, SORT1, SPATA13, SPATA17, SPIDR, SPINK6, SPOP, SPOPL, SPRY2, SPTBN4, SRD5A3, SRGAP2B, SRGN, SRPK2, ST18, ST3GAL6, ST6GALNAC3, ST8SIA6, STARD4, STAT5B, STAU2, STIM2, STK33, STK35, STK38L, STK4, STOML2, STPG4, STX11, STX6, STX7, STYXL1, SUCNR1, SULF2, SUN5, SYNJ2, SYNPO2, SYNPO2L, SYT17, SYTL3, TAGAP, TAGLN2, TAOK3, TBATA, TBC1D13, TBC1D16, TBC1D22A, TBC1D2B, TBC1D4, TBC1D5, TBCK, TBX15, TCAIM, TCF7L2, TDRD1, TDRD9, TEC, TEK, TEKT1, TERF2, TEX2, TEX44, TFB1M, TFPI, TFRC, TGFB2, TGFBR3, TGS1, THADA, THEM4, THEMIS2, THSD7A, TIAM1, TIMP4, TIPARP, TIPE3, TLK2, TMC5, TMEM131, TMEM156, TMEM170B, TMEM212, TMEM232, TMEM40, TMEM67, TMEM71, TNC, TNFAIP8, TNFRSF1B, TNFSF11, TNFSF18, TNFSF8, TNS3, TOM1, TOX, TP53BP2, TPD52, TPK1, TPPP, TRAPPC9, TRDMT1, TREM1, TRIM16, TRIM25, TRIM9, TRIP13, TRIT1, TRPM3, TRPS1, TSC22D3, TSHR, TSHZ3, TTC7A, TTI1, TTLL7, TUBA1C, TVP23A, TXLNB, TXNRD2, UBAP1, UBE2W, UBL3, UNC79, UPK3A, USP21, USP24, USP31, VAT1, VENTX, VOPP1, VPS53, VRK3, VSIG4, VWA5A, VWA8, WARS2, WBP1L, WBP2, WDFY2, WDR31, WDR49, WEE1, WHRN, WSCD2, XCR1, XPNPEP3, XRCC5, YTHDC2, ZBTB46, ZCCHC14, ZDHHC14, ZFHX3, ZFP36L1, ZFR, ZMIZ1, ZNF217, ZNF311, ZNF365, ZNF367, ZNF385A, ZNF385D, ZNF487, ZNF516, ZNF532, ZNF704, ZNF705G, ZNF839

Column: elife-65905-fig6-data1.xlsx-ChIPseqDEseq2CRYBMIM-PBS1hCBPdn-gene
Caption: Differentially occupied chromatin loci measured by MYB and CBP/P300 ChIP-seq in CRYBMIM vs PBS treated MV411 cells (1 hr and 4 hr)
Genes (1718): A4GALT, AACS, AAMDC, AAMP, ABCD1, ABHD14A, ABHD14A-ACY1, ABHD14B, ABHD15, ABHD8, ABI2, ABI3, ABL1, ABR, ACER1, ACHE, ACLY, ACOT2, ACOT4, ACSF3, ACTB, ACTG1, ACTL10, ACTL6A, ACTN4, ACTR3C, ACVR2B, ACY1, ADA, ADAMTS14, ADCK2, ADCY7, ADCYAP1R1, ADD1, ADD2, ADGRA2, ADGRB1, ADISSP, ADORA2B, ADORA3, ADPRH, ADRB1, AFAP1L1, AFF3, AGMAT, AGPAT3, AGPS, AGRN, AHCTF1, AIF1, AK3, AKAP7, ALDH18A1, ALDH1A3, ALDOA, ALS2CL, ALYREF, AMDHD1, AMZ1, ANAPC11, ANKRD16, ANKRD18B, ANKRD27, ANKRD36, ANKRD36B, ANKRD63, ANTKMT, APBB1, APBB2, APC2, APRT, ARAP3, ARHGAP1, ARHGAP17, ARHGAP27, ARHGAP30, ARHGAP4, ARHGAP45, ARHGDIA, ARHGEF1, ARHGEF10, ARHGEF17, ARHGEF2, ARHGEF39, ARLN, ARMH1, ARPC1B, ARRB1, ARRB2, ARRDC1, ARSG, ASB1, ASB13, ASCC2, ASCL2, ASGR2, ATAD2, ATF7IP2, ATG13, ATIC, ATN1, ATP10A, ATP1A3, ATP2A3, ATP2B2, ATP5F1D, ATP8A1, ATPAF1, ATPSCKMT, ATRAID, ATRN, ATXN10, ATXN7, ATXN7L1, ATXN7L2, ATXN7L3, AUP1, AZU1, B3GLCT, B3GNT5, B4GALNT4, BANP, BAP1, BASP1, BCAP31, BCKDHA, BCL11A, BCL7A, BCL7C, BCOR, BEND3, BFSP1, BHLHE23, BHMT2, BID, BIK, BIN2, BIVM, BLTP2, BOLA3, BORCS6, BPI, BRD3, BRI3BP, BRME1, BSPH1, BUB3, C11orf21, C11orf24, C17orf58, C1QA, C1orf216, C1orf53, C2, C20orf144, C2CD2, C2orf68, C3orf80, C5AR2, C5orf34, C5orf63, C6orf136, C8orf44-SGK3, C8orf58, C9orf72, CABLES1, CABP1, CACNA1A, CACNA1B, CACNA1C, CACNA2D3, CACNA2D4, CACNB3, CACNG5, CAD, CADM3, CALCOCO1, CALHM6, CAMSAP2, CAMTA2, CAND1, CAP1, CAPG, CAPN12, CAPN15, CAPN3, CARD9, CARHSP1, CARNS1, CASD1, CATSPERT, CBFA2T3, CBX4, CBX6, CBX8, CBY3, CC2D1A, CC2D2B, CCDC12, CCDC126, CCDC163, CCDC183, CCDC33, CCDC38, CCDC57, CCDC68, CCDC78, CCDC85B, CCDC88B, CCDC90B, CCDC9B, CCHCR1, CCND1, CCND3, CCNDBP1, CCNE2, CCNF, CCNJ, CCR2, CCR3, CCT3, CCT5, CD209, CD22, CD27, CD276, CD320, CD33, CDC25A, CDC27, CDC42EP3, CDCA7, CDH13, CDH15, CDH20, CDH22, CDH23, CDK10, CDK2AP1, CDK5, CDK5R2, CDK8, CDKL1, CDKN2D, CDON, CDR2L, CDT1, CEACAM7, CEBPA, CEBPD, CENATAC, CENPA, CENPM, CENPT, CENPV, CEP97, CERCAM, CERK, CERS2, CERS6, CES5A, CFAP251, CFAP410, CFAP46, CFL2, CGAS, CGREF1, CHADL, CHAMP1, CHCHD10, CHCT1, CHD3, CHI3L2, CHID1, CHLSN, CHPF2, CHRNB1, CHRNB3, CHST13, CHST14, CHURC1-FNTB, CIAO1, CIDEB, CIRBP, CKB, CLCC1, CLCF1, CLEC11A, CLIC6, CLMB, CLN5, CLN6, CLOCK, CLPP, CLVS1, CMAS, CMIP, CMPK2, CMTM3, CMTM7, CNIH3, CNIH4, CNN2, CNNM3, CNPPD1, CNPY2, CNR1, CNR2, COL11A2, COL16A1, COL18A1, COL23A1, COLGALT2, COMTD1, CORO1A, COX14, COX4I1, CPAMD8, CPLANE1, CPT1A, CPTP, CRAT, CRBN, CRHR2, CRPPA, CRTAC1, CRTAP, CSAD, CSK, CSNK1E, CSNK1G1, CSPG4, CST3, CTBP1, CTDSP1, CTF1, CTNND1, CTPS1, CTSA, CTSB, CUEDC1, CUL1, CUX2, CXXC5, CYB561D1, CYB561D2, CYBA, CYBC1, CYFIP1, CYP1B1, CYP4F8, CYTH2, CYTH4, D2HGDH, DAOA, DBN1, DBNL, DCANP1, DCLK2, DDHD2, DEDD2, DENND2D, DENND3, DENND5B, DENND6B, DHH, DHRS13, DHX30, DHX58, DISP2, DKC1, DLST, DMC1, DMPK, DNA2, DNAJA4, DNAJB12, DNAJC16, DNAJC17, DNM1, DNM2, DNMT1, DNMT3A, DNPH1, DOCK10, DOK1, DOK3, DPAGT1, DPF3, DPP7, DPY19L3, DRAXIN, DRGX, DSC2, DUSP4, DYNC1I2, DYNLT5, EEF1A1, EHMT2, EID2, EIF1, EIF2B5, EIF4A1, EIF4ENIF1, ELAC1, ELANE, ELF4, ELOA, ELOC, ELOVL6, EMC1, EMC8, EMD, EME2, EMID1, EMILIN1, ENHO, ENOPH1, EPB41L3, EPB42, EPDR1, EPHB1, ERAP1, ERO1A, ESF1, ESPN, ESRP1, ETV1, ETV3, EXD3, EXO1, EXOC3, F12, F2RL3, FAAP100, FADS2, FAF1, FAIM, FAM117B, FAM135B, FAM168A, FAM219B, FAM222B, FAM228A, FAM228B, FAM24A, FAM3D, FAM47E-STBD1, FAM53B, FAM78A, FASN, FASTK, FAU, FBH1, FBLL1, FBP1, FBRSL1, FBXL15, FBXL17, FBXL20, FBXL22, FBXO6, FBXO9, FBXW4, FCHSD2, FCRLB, FES, FGD6, FGF18, FGFR4, FGR, FHIP2B, FHOD1, FKBP5, FKBP9, FLII, FLOT2, FLYWCH1, FMNL1, FNTB, FOSL2, FOXC1, FOXD4L1, FOXM1, FRMPD2, FSAF1, FUCA2, FURIN, FUT7, FUT8, FXYD1, FYRD1, FZD3, FZD7, GAL, GALK1, GALNT7, GALR3, GARRE1, GAS6, GAS7, GATD1, GATD3, GCLM, GEMIN2, GFER, GFOD1, GGA2, GGACT, GINM1, GINS3, GIPC1, GIPR, GJA10, GJD3, GLB1, GLI4, GLUL, GMEB2, GMPR2, GNA12, GNA15, GNAI2, GNAO1, GNB1L, GNB5, GNE, GNG4, GNPAT, GNPTG, GOLGA7B, GOT2, GP5, GPAA1, GPATCH2L, GPC5, GPHN, GPI, GPIHBP1, GPR132, GPR149, GPR150, GPR157, GPR160, GPR180, GPR20, GPR35, GPR88, GPT2, GRAMD4, GRHL3, GRID1, GRIK3, GRINA, GRK2, GRK5, GRK6, GRM4, GRPEL2, GSAP, GSE1, GSK3A, GSR, GSX1, GTF2H4, GTF2I, GTF3A, GTF3C6, GTSE1, GYG1, GYS1, H1-0, HAAO, HACD3, HBEGF, HCFC1R1, HCK, HCRT, HDAC7, HDDC2, HDGF, HEATR3, HEBP2, HECTD2, HECTD4, HERPUD1, HES1, HES6, HHEX, HHIPL1, HIC1, HIPK2, HIRA, HIVEP3, HJURP, HK1, HLCS, HMGB2, HMGN1, HMGN2, HMOX1, HMOX2, HMX2, HMX3, HNF4G, HNRNPA0, HNRNPAB, HNRNPDL, HOOK2, HOXA1, HOXB7, HOXC10, HOXC11, HOXC6, HPCAL1, HPRT1, HPS6, HPSE2, HPX, HSD11B1L, HSF2BP, HSH2D, HSPB1, HTR3A, HTRA2, HTRA3, HUNK, HYAL2, HYAL3, HYLS1, IAH1, ID2, IDH2, IDH3A, IDNK, IFITM3, IFITM5, IFNGR2, IFRD2, IFT80, IGF2BP1, IGFBP7, IGFL1, IKZF1, IL17RA, IL17RE, IMP3, IMPA2, INA, INHA, INO80B, INSM2, INSR, INTS11, INTS3, INTS9, IQSEC1, IQSEC3, IRAK1, IRF5, IRX3, ISLR2, ISOC1, ISY1-RAB43, ITGA2B, ITGA4, ITGA6, ITGAL, ITGB2, ITGB5, ITPK1, JADE2, JTB, KANK1, KANK3, KARS1, KAT2A, KAT6B, KAZALD1, KBTBD11, KBTBD8, KCNA3, KCND3, KCNE5, KCNH7, KCNK10, KCNMB2, KCNMB3, KCNN3, KCNN4, KCNQ3, KCP, KCTD1, KCTD12, KCTD13, KCTD14, KCTD15, KCTD3, KDM1A, KDM2B, KEAP1, KHK, KIAA0930, KIAA1614, KIF26B, KIRREL3, KISS1R, KIT, KLF1, KLF13, KLF16, KLHDC3, KLHDC4, KLHL11, KLHL20, KLHL22, KLHL26, KLHL35, KLHL42, KLHL6, KLHL9, KMT2B, KMT5A, KNSTRN, KRI1, KRT76, L3MBTL3, LAIR1, LAIR2, LAMA5, LAMC3, LASP1, LAT, LAT2, LBH, LDHB, LDLRAD4, LETM1, LGALS13, LGI4, LGR4, LHFPL5, LHPP, LIAT1, LIMD2, LIME1, LINGO1, LINGO3, LIX1L, LKAAEAR1, LLGL1, LLGL2, LMNB1, LMNB2, LMNTD2, LOXL3, LPCAT1, LRCH1, LRFN4, LRP11, LRP3, LRP8, LRPAP1, LRRC10B, LRRC14, LRRC24, LRRC26, LRRC3B, LRRC45, LRRC58, LRRC61, LSR, LST1, LTB, LTB4R, LTB4R2, LTBP3, LTBP4, LTBR, LTC4S, LTK, LY6E, LYSMD1, LYSMD2, LZTS1, LZTS2, MAB21L4, MACIR, MACROD1, MACROH2A1, MACROH2A2, MAD1L1, MAFB, MAFG, MALSU1, MAML1, MAN1B1, MANEAL, MAP3K19, MAP3K5, MAP4, MAPK12, MAPRE3, MARCKSL1, MARVELD1, MAST1, MAST4, MAT2A, MATK, MAX, MBLAC1, MBTPS1, MCF2L2, MCM5, MCM9, MCRIP1, MCRIP2, MDC1, MDFIC, MEA1, MED11, MED16, MEF2D, MEGF11, MEGF8, MEIS3, MELTF, METRN, METRNL, METTL24, METTL4, METTL9, MFHAS1, MFNG, MGAT1, MGAT4B, MGAT5, MGMT, MGRN1, MIB1, MICAL3, MICALL2, MICOS13, MIF4GD, MINK1, MINPP1, MIOS, MKRN1, MLPH, MLX, MLXIPL, MMD, MMP25, MMRN2, MNMIP1, MOB3B, MOB3C, MORN3, MOSPD3, MPG, MPI, MPO, MPST, MPV17L, MPZL1, MRC2, MRGBP, MRM1, MRM2, MRNIP, MRPL12, MRPL18, MRPL24, MRPL34, MRPL36, MRPL37, MRPL40, MRPL49, MRPS34, MRS2, MRTO4, MSI2, MSRB2, MSTO1, MTCL2, MTFR1L, MTIF3, MTLN, MTMR9, MTR, MTX2, MUC16, MUTYH, MYBBP1A, MYBL1, MYBPH, MYC, MYEOV, MYO15B, MYO18A, MYO18B, MYO1C, MYO1G, MYO7A, MYO9B, MYPOP, MZT2B, NAA38, NAE1, NAP1L4, NAPB, NAPRT, NAT2, NAV2, NCAPG2, NCF4, NCKAP5, NCOA7, NCOR2, NCS1, NDC1, NDC80, NDRG1, NDUFA3, NDUFA7, NDUFAF6, NDUFB2, NDUFC2-KCTD14, NDUFS6, NECAB3, NECTIN1, NECTIN2, NEDD8, NEDD8-MDP1, NEFH, NEIL1, NEK3, NEK6, NEO1, NEURL2, NEUROG1, NFIC, NGFR, NIN, NINJ2, NIPAL2, NISCH, NKD2, NKPD1, NLRP6, NLRX1, NME1-NME2, NME2, NME3, NME4, NME6, NMRAL1, NMT2, NMUR1, NNAT, NNT, NOL4L, NOLC1, NOP2, NOS2, NOTCH1, NPAP1, NPDC1, NPHP3, NPHS1, NPL, NPRL2, NR1I2, NR2F6, NRARP, NRROS, NSD1, NSMF, NSUN5, NT5DC2, NTAN1, NTAQ1, NTHL1, NTN3, NTSR1, NUAK1, NUBP2, NUDCD3, NUDT1, NUDT14, NUDT22, NUP210, NUP42, OAF, OBSL1, ODAD3, OGFR, OLFM2, OLFML2B, OLIG1, OPRL1, OR10V1, OR14A16, ORAI1, ORAI3, OSBPL5, OSCAR, OTULINL, P2RY2, P3H3, P3H4, P4HB, PACSIN3, PAIP1, PALD1, PAN2, PANK1, PAOX, PAQR4, PARD6B, PARP10, PARP14, PATZ1, PC, PCBD2, PCNA, PCNT, PCNX1, PCOLCE, PCSK6, PCTP, PDCD6IP, PDCD7, PDE4A, PDE4C, PDE7A, PDIA6, PDIK1L, PDLIM1, PDSS1, PDXDC1, PDYN, PEBP4, PELP1, PFKFB3, PFKL, PFN1, PFN4, PGM1, PGP, PGPEP1, PGRMC2, PHC2, PHF19, PHF7, PHKA2, PHLDA3, PHPT1, PHTF2, PIDD1, PIEZO1, PIGP, PIGZ, PIK3C2B, PIK3CD, PIM1, PITHD1, PITX1, PKD2L2, PKMYT1, PKN3, PLAAT3, PLAC8, PLCG2, PLD6, PLEC, PLEKHF1, PLEKHG3, PLEKHG4, PLEKHJ1, PLEKHO1, PLEKHO2, PLGRKT, PLIN2, PLPP2, PLPP6, PLPPR3, PLPPR4, PM20D2, PNKD, PNMA8B, PNPLA2, PNPLA6, POC1A, POFUT4, POGLUT2, POLA1, POLD1, POLD4, POLR1F, POLR1H, POLR3K, POMGNT2, POU2F2, POU2F3, PPARGC1B, PPCDC, PPCS, PPFIA4, PPP1CA, PPP1R14B, PPP1R27, PPP1R37, PPP1R3G, PPP1R9B, PPP2R2B, PPP6R1, PRAC2, PRAM1, PRCC, PRDM11, PRDM16, PRDM5, PRELID1, PREX1, PRICKLE1, PRIM2, PRKAG2, PRKCD, PRKCQ, PRKDC, PRMT2, PRMT2IP, PRMT6, PROK2, PRPF6, PRR12, PRRC1, PRRG2, PRRX2, PRSS22, PRSS57, PRTN3, PSD, PSMG4, PTAR1, PTBP1, PTGES2, PTK6, PTP4A3, PTPA, PTPDC1, PTPN18, PTPN7, PTPRJ, PTPRK, PTPRN2, PTTG1IP, PURA, PUS1, PUS7, PWWP2B, PXMP2, PXYLP1, PYCARD, PYGB, QDPR, QSER1, RAB10, RAB24, RAB31, RAB33A, RAB35, RAB37, RAB40B, RAB43, RAB5C, RAB6B, RAB8A, RABEP2, RABL6, RAC3, RAD18, RAD51D, RALGAPA2, RANBP1, RANBP17, RANBP3, RAP1GDS1, RAPGEF1, RASA3, RASAL3, RASD1, RASGRP2, RASIP1, RASSF1, RASSF2, RASSF7, RBM38, RCBTB2, RCC1L, RCN1, RCN3, RCOR2, RCOR3, RCSD1, RDX, RELT, RETREG2, RFESD, RFTN1, RFWD3, RFX2, RFX8, RGS10, RGS13, RGS9BP, RHBDF2, RHBDL3, RHNO1, RHOBTB3, RHOF, RHOG, RIMS4, RIN3, RING1, RINL, RIPOR1, RLIG1, RMDN2, RNASE1, RNF125, RNF126, RNF135, RNF145, RNF38, RNF4, RNH1, RNLS, RNPEPL1, RNPS1, ROGDI, RPA1, RPH3AL, RPL10A, RPL18, RPL18A, RPL19, RPL36, RPP25, RPS21, RPS29, RPS5, RPS6KA4, RPSA, RRBP1, RRM2, RRN3, RRP1B, RSAD2, RSF1, RSU1, RTBDN, RTCA, RTEL1, RTF1, RTL10, RUNX1, RXRA, S1PR2, SAC3D1, SAFB, SAFB2, SALL4, SAMD10, SAMD11, SANBR, SAP25, SAP30L, SAYSD1, SBNO2, SCARF1, SCFD2, SCML1, SCNM1, SCO2, SCOC, SCUBE1, SEC14L5, SECTM1, SELENOK, SELENOO, SEMA4C, SEMA4D, SEMA6B, SEMA7A, SEPHS1, SEPHS2, SERPINB6, SERPINH1, SERTAD1, SETD1B, SF3A2, SF3B2, SFMBT2, SFXN5, SGPL1, SH2B2, SH2D6, SH3GLB2, SH3KBP1, SHANK1, SHF, SHISA3, SHISA6, SHKBP1, SIDT2, SIGIRR, SIGLEC8, SIK1, SIN3B, SIPA1, SIRPA, SIRT2, SIRT7, SIT1, SIX5, SKIDA1, SLBP, SLC11A1, SLC12A2, SLC12A3, SLC12A4, SLC12A7, SLC12A9, SLC16A3, SLC16A5, SLC16A6, SLC19A1, SLC1A4, SLC20A1, SLC22A16, SLC22A5, SLC24A3, SLC25A1, SLC25A10, SLC25A15, SLC25A35, SLC25A39, SLC27A4, SLC28A3, SLC2A1, SLC2A11, SLC2A4RG, SLC33A2, SLC35C1, SLC35E2B, SLC35G2, SLC37A1, SLC38A12, SLC43A1, SLC4A11, SLC5A5, SLC75A1, SLC7A10, SLC7A6, SLC8A3, SLC9A3, SLC9B2, SMAD6, SMAD7, SMC3, SMC4, SMG1, SMG6, SMG9, SMIM17, SMPD3, SMPD4, SMS, SMYD4, SNAI1, SNAI3, SNAP47, SNRNP25, SNRPB, SNTB1, SNX15, SNX29, SORBS1, SORBS3, SORCS2, SORD, SOX12, SOX4, SP2, SPATA6, SPATA6L, SPATA9, SPATS1, SPATS2, SPG7, SPHK1, SPHK2, SPI1, SPINDOC, SPINT1, SPINT2, SPN, SPNS1, SPNS3, SPSB3, SPTBN4, SQSTM1, SRGAP3, SRGN, SRM, SRPK2, SRR, SSH2, SSH3, ST3GAL2, ST3GAL4, STARD7, STAU2, STEAP3, STIM1, STIMATE, STIMATE-MUSTN1, STK10, STK32C, STMN1, STMN3, STUB1, STX11, STXBP2, SUB1, SULT1E1, SUMO2, SUMO3, SUN2, SUN5, SUOX, SV2B, SYF2, SYK, SYN3, SYNE3, SYNPO, SYNPR, SYT12, SYT2, TACC3, TAPBPL, TARBP1, TBC1D10C, TBC1D24, TBC1D2B, TBC1D3G, TBC1D5, TBCD, TBKBP1, TBX1, TBX20, TBX21, TCEA2, TCF19, TCF7L2, TCHH, TCIRG1, TCP1, TEAD3, TECPR1, TELO2, TERF2IP, TESC, TESMIN, TEX30, TFAP4, TFEB, TFR2, TGFB1, TGFBR3L, TGFBRAP1, TGM2, THAP11, THAP7, THBD, THEM6, THNSL2, THOC6, THOC7, TIFAB, TJP2, TK2, TKT, TLCD1, TLE3, TLE5, TLK1, TLL2, TLR2, TMC6, TMCO4, TMEM117, TMEM129, TMEM131, TMEM216, TMEM229B, TMEM230, TMEM235, TMEM41A, TMEM52, TMEM60, TMEM62, TMEM64, TMEM70, TMEM91, TMOD2, TMPO, TMPPE, TMSB10, TMSB4X, TMUB1, TNFAIP2, TNFRSF14, TNFRSF18, TNFRSF4, TNFSF12-TNFSF13, TNFSF13, TNK2, TNNI3, TNR, TNS3, TOE1, TOR1A, TOX2, TP53I13, TP73, TPBGL, TPM4, TPRN, TRAF1, TRAF2, TRAPPC6A, TRAPPC9, TRIM14, TRIM27, TRIM65, TRIM68, TRIOBP, TRIP10, TRMT2A, TROAP, TRPC7, TRPM2, TRPM7, TRPT1, TSACC, TSC2, TSC22D4, TSHZ1, TSNARE1, TSPAN32, TSPO, TSR3, TST, TSTD3P, TTC3, TTC9B, TTL, TUBA8, TUBB4A, TUBGCP5, TULP1, TUSC1, TUSC2, TXN2, TXNDC5, TYMP, TYMS, UACA, UBE2D1, UBE2G2, UBE2Q2, UBP1, UBTF, UBXN2A, UCK1, UCKL1, UFSP1, UGDH, UHRF1, ULK2, UNC45A, UNC5A, UPF3A, URGCP, URGCP-MRPS24, USF2, USP1, USP25, USP42, USP46, USP5, USP6NL, UST, UTRN, VAMP8, VAV2, VCPIP1, VEZT, VILL, VKORC1L1, VPS26C, VPS54, VSIR, VWA3B, WBP1, WDFY1, WDR11, WDR45B, WDR5, WDR81, WDR86, WNT10A, WNT6, WRNIP1, WSCD2, WT1, XKR5, XPO6, XXYLT1, XYLT1, YBEY, YDJC, YJU2B, YWHAH, ZBED4, ZBP1, ZBTB12, ZBTB16, ZBTB32, ZBTB4, ZBTB47, ZBTB7A, ZBTB7B, ZBTB7C, ZC3H12D, ZC3H4, ZC3HAV1L, ZCCHC3, ZDHHC14, ZDHHC21, ZFAND2B, ZFAT, ZFP1, ZFP36L2, ZFP64, ZFP69B, ZFPM1, ZFYVE19, ZHX3, ZIC2, ZKSCAN7, ZMAT3, ZMIZ1, ZMYND10, ZMYND12, ZMYND19, ZMYND8, ZNF114, ZNF175, ZNF200, ZNF251, ZNF280B, ZNF282, ZNF302, ZNF304, ZNF318, ZNF334, ZNF337, ZNF33B, ZNF362, ZNF395, ZNF469, ZNF48, ZNF485, ZNF501, ZNF502, ZNF503, ZNF512B, ZNF528, ZNF532, ZNF544, ZNF610, ZNF624, ZNF629, ZNF638, ZNF652, ZNF692, ZNF697, ZNF70, ZNF710, ZNF74, ZNF771, ZNF775, ZNF777, ZNF780A, ZNF783, ZNF785, ZNF786, ZNF843, ZNHIT2, ZNRF1, ZRANB3, ZSCAN9, ZSWIM6
